Paper: PMC11478441
Source: Rummagene, which extracts columns of genes from supplementary tables. Genes are given as human symbols even where the study used another organism, and not in the table's order.

Column: nutrients-16-03263.nxml-Table_3-Gene
Genes (11): CSMD1, CSNK2A1, DAB1, PDK1, ZBTB20, KALRN, MICAL2, MAGI2, SEMA3C, DOCK10, ADAM29
